Paper: PMC2410137
Source: Rummagene, which extracts columns of genes from supplementary tables. Genes are given as human symbols even where the study used another organism, and not in the table's order.

Column: 1471-2164-9-201.nxml--Symbol
Caption: HA-EC. The genes belong to the different functional classes that are listed in Table **3**  Transcriptional differences: tumor vs normal tissue derived ECAADAM23ACTCBAMBICOL1A2COL3A1COL5A1COL13A1COL15A1DPTDSG2DRP2GYPEGPNMBGPC1KIF5CLAMA3HLA-FMTX1MYOM1MYL9CDH2CDH11PDE4DIPKCNAB1PCDH9PCDH17RIPXSELPT1A-2TNCTHBS2CSPG2XISTBALDH1A3ABCA2ABCB1CPA3CPECTSZCYP1B1FAPGFPT2GSTM1KYNULOXL1MMENLGN1PMVKPLAUPTGDSPRSS11PPP1R3CPRSS3TYRP1B4GALT4B3GNT3CAB012943ADORA2BADMRCAP2CD44C7DOK5ENTPD1EDN1EDN2EDNRAFATFOLR3GPR39GEMGPR51GABRG3GABBR1GRIK2HCN2IGSF4CIGFBP2IGFBP5IL1RNIL1BIL17RLGALS3BPLPXNLIMK1LCP2NMUNPTX1NOTCH3PSD3PTPRRROR1RGS5RAI3SECTM1SCG2SGNE1SH3GL2SLC1A1SLC7A2SLC16A4SLC20A2SSTSPARCL1STC2LOC51760SNCGTFUCNVEGFERBB3DARNTLCAMTA1DZIP1ETV1FOXF1FOXD1HOPID2JMJD2BLRRC17MEOX2MSX2RARGRUNX1SMAD7SNAI2TLX1THOC2TFECWT1ZNF212ZNF365ZNF415EAF1QBCL2CDT1EMP38FSTL3HIST1H2BDHIST1H2BELOH11CR2AG0S2SERPINB2FC14orf78C20orf91DKFZP434H132DKFZP434C171HSPB3IMP-3INE1KIAA0802KIAA1086PRNPAC006276U62317W26626W28546
Genes (142): ABCA2, ABCB1, ACKR5, ACTC1, ADAM23, ADORA2B, AHNAK2, ALDH1A3, B3GNT3, B4GALT4, BAMBI, BCL2, BMAL1, C7, CADM4, CAMTA1, CAP2, CD44, CDH11, CDH2, CDT1, COL13A1, COL15A1, COL1A2, COL3A1, COL5A1, CPA3, CPE, CTSZ, CYP1B1, DOK5, DPT, DRP2, DSG2, DZIP1, EDN1, EDN2, EDNRA, EMP3, ENTPD1, ERBB3, ETV1, FAP, FOLR3, FOXD1, FOXF1, G0S2, GABBR1, GABBR2, GABRG3, GEM, GFPT2, GPC1, GPNMB, GPR39, GPRC5A, GRIK2, GSTM1, GYPE, H2BC5, HCN2, HLA-F, HSPB3, HTRA1, ID2, IGFBP2, IGFBP5, IL17RA, IL1B, IL1RN, KCNAB1, KDM4B, KIF5C, KYNU, LAMA3, LCP2, LGALS3BP, LIMK1, LOXL1, LPXN, LRRC17, MEOX2, MLLT11, MME, MSX2, MTCL1, MTX1, MYL9, MYOM1, NLGN1, NMU, NOTCH3, NPTX1, PCDH17, PCDH9, PDE4DIP, PDPN, PLAU, PMVK, PPP1R3C, PRNP, PRSS3, PSD3, PTGDS, PTPRR, RARG, RGS5, ROR1, RUFY3, RUNX1, SCG2, SCG5, SECTM1, SELP, SERPINB2, SH3GL2, SLC16A4, SLC1A1, SLC20A2, SLC7A2, SMAD7, SNAI2, SNCG, SPARCL1, SST, STC2, TF, TFEC, THBS2, THOC2, TLX1, TNC, TYRP1, UCN, VCAN, VEGFA, VWA5A, WT1, ZFR2, ZNF212, ZNF365, ZNF415
